Paper: PMC7400783
Source: Rummagene, which extracts columns of genes from supplementary tables. Genes are given as human symbols even where the study used another organism, and not in the table's order.

Column: MOL2-14-1731-s002.xlsx-Sheet1-Gene
Caption: from further analysis because they were sequenced with a different target gene panel (Fig. **S1**)  Table S1. Gene alterations identified in plasma and CSF of HER2 TMD mutant patients  Click here for additional data file
Genes (60): TPMT, SMARCA4, RET, NF1, SMAD4, AXL, KMT2B, ERBB3, DPYD, APC, HGF, NQO1, CYP2B6, BAP1, TOP2A, PTPN11, FLT4, PTEN, SETD2, IDH1, SDHA, SMARCB1, RB1, TAP1, AKT1, AKT3, DNMT3A, NTRK1, STK11, MITF, ESR1, ERBB2, AKT2, EGFR, ATRX, CDKN1C, PIK3CA, ALK, RICTOR, MYC, UGT1A1, TP53, GSTT1, GATA2, MED12, KMT2C, LRP1B, FGFR3, CDKN2A, CDK6, SPOP, PTPRD, PDGFRB, KRAS, MET, CDKN1B, ERCC4, U2AF1, BCR, NRAS
